Paper: PMC11349380 (part 6 of 6)
Gene lists read by software from the paper's tables and supplementary files (Rummagene). Names were converted to human gene symbols, whatever the organism studied; row order is not kept.

Column: mmc2.xlsx-string_significant_ip-node1; mmc2.xlsx-string_significant_ip-node2
Genes (19): NUCLEOLIN, ATXN1, HNRNPA2B1, ILF3, PABPN1, UBR5, MCM7, HNRNPA3, CDK1, VIM, HNRNPA1, H1-2, SRRT, TAF15, NPM1, PSMA3, H1-4, SRRM1, XPO1

Column: mmc2.xlsx-string_common_proteins-node1
Genes (50): H1-2, MAPK1, LMNB1, AIFM1, MCM2, CCDC86, CANX, EIF4G1, FLOT1, CHD4, DSP, PABPN1, CAD, DNM1L, TMPO, MYBBP1A, DDX21, PA2G4, HNRNPC, PUM1, CKAP4, NEFM, PDHA1, ILF3, HNRNPA1, HNRNPK, PSMA3, ATXN1, SRRM1, CBX3, HNRNPH3, MCM7, RBM14, ABCF1, SRSF2, SFPQ, NPM1, LMNA, DNMT1, SCRIB, HNRNPA3, NUCLEOLIN, CDK11A, HNRNPD, HSP90AA1, TNPO1, EIF2S2, HNRNPU, TAF15, EIF3CL

Column: mmc2.xlsx-string_common_proteins-node2
Genes (50): PUM1, MYBBP1A, TNPO1, TPI1, HNRNPA1, HSP90AA1, PA2G4, DDX21, LMNA, SRRM1, XPO1, EIF2S2, TAF15, ILF3, NEFM, HNRNPD, NUCLEOLIN, RBM14, MCM7, HNRNPH3, MAPK1, PABPN1, EIF4G1, CKAP4, PSMA3, SFPQ, SEPTIN2, MCM2, DNM1L, HNRNPA3, CHD4, SRSF2, TMPO, STUB1, HNRNPC, FLOT1, TRIM28, DNMT1, HNRNPU, LMNB1, VIM, HNRNPK, TOR1AIP1, PDHA1, HACD3, H1-2, PGRMC2, TOMM70, EIF3CL, NPM1
